Paper: PMC8428340
Source: Rummagene, which extracts columns of genes from supplementary tables. Genes are given as human symbols even where the study used another organism, and not in the table's order.

Column: cancers-13-04297.nxml--Disease
Caption: subtype detection problems. Genes selected by our algorithm were previously validated as shown in **Table 2**  List of previously validated genes selected by our algorithmBRCAMAGEA6COADMUC5ACNPC1L1SLC14A1GBMLUADCSAG1INSL4CHRNA9
Genes (7): MUC5AC INSL4 CSAG1 NPC1L1 CHRNA9 SLC14A1 MAGEA6
